Paper: PMC4209600
Gene lists read by software from the paper's tables and supplementary files (Rummagene). Names were converted to human gene symbols, whatever the organism studied; row order is not kept.

Column: ganc-05-353.pdf-1-Unnamed_0
Genes (16): AGTRAP, ARVCF, CARD10, CARS2, CEBPB, COLGALT1, CSNK1G2, IRF2BP2, MAP3K10, MAP3K14, MYLK, PRKAR1B, SOCS1, SPIN2B, SPOCK1, TRMT61A
